Paper: PMC4818851
Source: Rummagene, which extracts columns of genes from supplementary tables. Genes are given as human symbols even where the study used another organism, and not in the table's order.

Column: 13040_2016_91_MOESM8_ESM.docx-0-Associating_ET_Genes
Genes (40): PLAU, ITGA6, IL6, SORCS1, CYP1A1, IFNG, SLC22A5, ADH1C, DHCR7, CYP24A1, SLC45A2, FGFR2, G6PD, OCA2, MAOA, CASP8, APOH, APOL1, BRIP1, AMACR, CTNNA3, RHPN2, TLR10, SLC22A4, GOLM1, CYP1A2, MECP2, REL, OPRM1, SOD3, IDE, IRAK1, MYH9, TSLP, LPP, GAB2, MAOB, FAM13A, XRCC1, ALK

Column: 13040_2016_91_MOESM9_ESM.xlsx-PBSgenes-MEX
Genes (23): CTXN2, TRPC5OS, SLC24A5, ARHGEF9, IL1RAPL2, MTMR8, ALG13, AMER1, PDHA1, MYEF2, SERTM2, CNKSR2, KLHL34, MAP3K15, FAM120C, WNK3, AFF2, SMPX, PHF8, DCX, ASB12, TRPC5, SLC12A1

Column: 13040_2016_91_MOESM9_ESM.xlsx-PBSgenes-CHB
Genes (12): RXFP3, MAGEE1, AMACR, SLC45A2, ADAMTS12, MYEF2, SLC24A5, C1QTNF3, NEXMIF, SLC12A1, CTXN2, ABCB7

Column: 13040_2016_91_MOESM9_ESM.xlsx-PBSgenes-TSI
Genes (21): TRPC5OS, MTMR8, IL1RAPL2, ASB12, SLC24A5, AFF2, ALG13, TRPC5, SLC12A1, ATP6V1H, MYEF2, TEX13A, ARHGEF9, PDHA1, RGS20, AMER1, TRIM69, DCX, MAP3K15, AR, CTXN2

Column: 13040_2016_91_MOESM9_ESM.xlsx-PBSgenes-GIH
Genes (23): EXOC6B, NHS, CTXN2, CYP26B1, AMER1, ASB12, ARHGEF9, DCX, CAPN6, SCML1, MTMR8, NF1, TRPC5OS, SLC24A5, TRPC5, PAK3, ADAP2, SLC12A1, SERTM2, ALG13, RNF135, MYEF2, AFF2

Column: 13040_2016_91_MOESM9_ESM.xlsx-PBSgenes-ASW
Genes (20): ASB12, SLC24A5, NHS, MTMR8, TEX13A, SLC12A1, TRPC5, AR, SERTM2, TRPC5OS, DCX, MYEF2, TRIM69, AFF2, ALG13, AMER1, IL1RAPL2, ARHGEF9, CTXN2, SCML1

Column: 13040_2016_91_MOESM9_ESM.xlsx-PBSgenes-JPT
Genes (26): PTK6, HRH2, ZDHHC15, CPLX2, AMER1, AR, KCNQ2, SLC24A5, MTMR8, EEF1A2, HELZ2, GMEB2, CTXN2, HEPH, ARHGEF9, EXOC6B, ASB12, AFF2, FNDC11, UPRT, MYEF2, MAGEE2, IL1RAPL2, TEX13A, SRMS, PPDPF

Column: 13040_2016_91_MOESM9_ESM.xlsx-PBSgenes-LWK
Genes (19): TRPC5, TEX13A, CTXN2, TRIM69, AR, SLC12A1, SLC24A5, DCX, NHS, MYEF2, MTMR8, ARHGEF9, IL1RAPL2, SCML1, ASB12, AMER1, TRPC5OS, ALG13, AFF2

Column: 13040_2016_91_MOESM9_ESM.xlsx-PBSgenes-MKK
Genes (17): SLC24A5, MTMR8, IL1RAPL2, MYEF2, DCX, ARHGEF9, AR, CTXN2, SLC12A1, ASB12, TRIM69, AFF2, NHS, TEX13A, SERTM2, AMER1, SCML1

Column: 13040_2016_91_MOESM9_ESM.xlsx-PBSgenes-CHD
Genes (19): KCNQ2, PTK6, SLC24A5, VSIG4, ARHGEF9, EDA2R, PPDPF, GMEB2, AMER1, HELZ2, EEF1A2, ASB12, SRMS, MTMR8, FNDC11, CNKSR2, DOK5, CTXN2, MYEF2

Column: 13040_2016_91_MOESM2_ESM.xlsx-Melanoma-Melanoma_GWAS_hits
Genes (15): PIGU, PLA2G6, MTAP, MX2, CDK10, TYR, ATM, IRF4, ANXA9, FLACC1, CLPTM1L, SLC45A2, FTO, MC1R, PARP1
